Source: Rummagene, which extracts columns of genes from supplementary tables. Genes are given as human symbols even where the study used another organism, and not in the table's order.

Genes (7): CDK2 PTPN1 MCL1 BACE1 TYK2 BCR MAPK8
Column: v1.xml-Table_1-Unnamed_0

Paper: PMC10577236
